Paper: PMC12842164
Gene lists read by software from the paper's tables and supplementary files (Rummagene). Names were converted to human gene symbols, whatever the organism studied; row order is not kept.

Column: ijms-27-01003.nxml-Table_1-Gene_Name
Genes (14): ASNS ATF3 ATF4 ATF6 CEBPA CEBPB CEBPD CEBPG CREB3L3 DDIT3 FGF21 SLC7A11 TFE3 TFEB
